Gene lists read by software from the paper's tables and supplementary files (Rummagene). Names were converted to human gene symbols, whatever the organism studied; row order is not kept.

Genes (200): GNAS, ZFTA, KDM5A, TET1, B4GALNT1, ERBB2, BUB1B, NF1, SDHA, APC, DNMT3A, YAP1, MUC16, ATM, NRAS, TP53, ZC3H13, TSC2, HMCN1, CSF1R, HDAC4, TTYH3, ARID1A, BCORL1, DEPDC5, POLE, CBL, JAK2, BAP1, LATS1, KIAA1549, DYNC2H1, ARID2, CABLES1, NOTCH4, SMARCA4, MYBL1, EP300, ESR1, ALK, TET2, PDGFRA, PIK3CA, VHL, LYST, AKT1, ERCC8, RICTOR, RB1, FGFR2, CHEK2, KLF4, KDR, TERT, ATRX, JAK1, NTRK1, SEC23B, ARID1B, OTX2, NT5E, KIT, PTCH1, DLST, KRIT1, FGFR4, GLI3, SMARCA2, PHOX2B, MN1, WWP1, ERCC5, LRP1B, XPC, POLH, HDAC9, ROS1, KMT2A, DGCR8, FLT4, CDH23, PIK3CG, MTOR, DROSHA, FGFR1, TP73, NOTCH2, KBTBD4, PBRM1, BCL2L11, RAD52, PLCG1, EZH1, FANCA, SMARCC1, PRKAR1B, FANCD2, USF3, MSH6, POLR2A, BRCA2, KDM5B, PPM1D, IDH1, IRS2, FANCE, DDR2, CTNNB1, SHOC2, RAD51, PARP1, RAD51C, PIK3CD, AIP, PALB2, CDH1, PDGFRB, CREBBP, CDK12, SRC, BRCA1, DNMT3B, SLX4, BCL2, NRG1, BARD1, NPRL3, PRDM6, FANCL, RECQL4, PIK3R3, SYK, TACC3, PIM2, POLQ, FANCM, HNF1A, AVIL, ERCC1, BTK, KDM6B, BRAF, BRIP1, HDAC1, ERCC4, POT1, MAPK1, XRCC1, RIT1, GLI1, ERCC3, SF3B1, H3C8, PRKACA, HDAC2, KMT2B, FBXW7, USP48, ATR, FLT1, TTYH1, CCM2, PIK3C2B, JMJD1C, SMARCB1, TRAF7, FANCI, PLCB4, PTCH2, TRIM28, MYB, ERCC6, SETD2, BLM, KMT2C, KMT2D, SMARCAL1, NR3C1, FAT1, H3C1, FLT3, NFKBIA, PIK3C2G, MAP2K2, WRN, RAD51D, ERBB4, SMARCC2, PTPN11, PTEN, MSH3, ERCC2, NOTCH1, FGFR3, NBN, GLI2, SMAD4, USP8, NOTCH3, STAT6
Column: 12672_2025_3361_MOESM1_ESM.xlsx-somatic-gene

Paper: PMC12328848
